Paper: PMC11726593
Source: Rummagene, which extracts columns of genes from supplementary tables. Genes are given as human symbols even where the study used another organism, and not in the table's order.

Column: JSFA-105-1978-s001.docx-5-Criteria
Genes (12): BBS9, C12orf57, C2, C3, C4A, C5, C6, C7, C9, PLAC8, SUPT20H, TBL1XR1
